Paper: PMC9169202
Source: Rummagene, which extracts columns of genes from supplementary tables. Genes are given as human symbols even where the study used another organism, and not in the table's order.

Column: 3922739.f5.docx-0-Key_TF
Caption: Supplementary Table 1: identification of the transcriptional regulators of OS-associated ARGs  Click here for additional data file
Genes (41): AATF, AR, BRCA1, DNMT1, E2F1, EP300, ESR1, ETS2, EZH2, FOS, FOXM1, FOXO3, HDAC2, HDAC3, HIC1, HIPK2, IFI16, ING1, ING4, IRF1, JUN, KLF4, MYC, NF1, NFKB1, PGR, PML, PPARG, PTTG1, RB1, RELA, RUNX3, SIRT1, SMAD3, SP1, STAT3, TCF4, TP53, VHL, WT1, YY1
